Paper: PMC12501278
Source: Rummagene, which extracts columns of genes from supplementary tables. Genes are given as human symbols even where the study used another organism, and not in the table's order.

Column: 41398_2025_3579_MOESM1_ESM.xlsx-eTable2-Well-known_Genes
Genes (11): BUB1, CDH13, CRYL1, DMRT1, NF1, NPHP1, NRXN1, PMP22, VPS13B, ZMYM5, ZNF92
